Gene lists read by software from the paper's tables and supplementary files (Rummagene). Names were converted to human gene symbols, whatever the organism studied; row order is not kept.

Genes (13): BBS9, C12orf57, C2, C3, C4A, C5, C6, C7, C9, NUCLEOLIN, PLAC8, SUPT20H, TBL1XR1
Column: main.nxml--Patient_ID
Caption: and inclusion in neutralization experiments is presented in Table E1, Table E2, Table E3, **Table E4**  Characteristics of 29 SARS-CoV-2 convalescent patientsResultsC1C2C3C4C5C6C7C8C9C10C11C12C13C14C15C16C17C18C19C20C21C22C23C24

Paper: PMC8799473
